Source: Rummagene, which extracts columns of genes from supplementary tables. Genes are given as human symbols even where the study used another organism, and not in the table's order.

Genes (10): SCARB1, SLC38A7, LRRC9, GSG1L, NBAS, HOXB3, ANKFN1, DSCAM, ARF3, SLC9A9
Column: GBB-23-e70003.nxml-TABLE_2-Closest_Gene

Genes (9): CACNA1C, ARHGEF28, EXOC2, DNAH6, ITIH5, ASIC2, TRABD2A, PCK1, SETBP1
Column: GBB-23-e70003-s001.xlsx-Supplementary_Table_S4-Unnamed_8

Genes (5): RNFT1, RPS6KB1, ETV6, FZD1, DLGAP5
Column: GBB-23-e70003-s001.xlsx-Supplementary_Table_S6-Supplementary_Table_S6

Genes (16): RPS6KB1, CDK5RAP3, ARF3, HOXB7, RNFT1, SKAP1, HOXB3, HOXB2, GSG1L, PRR15L, BEGAIN, OPN1SW, GLCCI1, HOXB6, GARIN1A, DHX40
Column: GBB-23-e70003-s001.xlsx-Supplementary_Table_S7-Unnamed_8

Genes (5): CHN2, HOXB5, GRIN3A, GDPD3, HOXB3
Column: GBB-23-e70003-s001.xlsx-Supplementary_Table_S10-Supplementary_Table_S10

Genes (30): L3HYPDH, SCARB1, CCDC175, PRR15L, DHRS7, HOXB1, RTN1, CNOT1, CHST2, SCRN2, HOXB4, C14orf39, SKAP1, HOXB3, CBX1, CDK5RAP3, NDRG4, MRPL10, COPZ2, HOXB7, HOXB5, BEGAIN, SNX11, PPM1A, SETD6, JKAMP, HOXB2, PCNX4, HOXB6, PNPO
Column: GBB-23-e70003-s001.xlsx-Supplementary_Table_S11-Unnamed_8

Genes (64): GRIA1, PEX14, BRSK1, MLLT10, R3HDM1, ZC3H4, IGSF9B, PRRC2A, POU6F2, GBF1, ZNF280D, TGFA, TMEM18, ALDH1A2, NFAT5, ACTG1, ADCY3, KANSL1, LRPPRC, FTO, C12orf60, GLIS1, ABHD17C, BDNF, KIF1B, ILRUN, POC5, MC4R, KNTC1, ANTXR2, BPTF, ATXN2L, POLD3, TFAP2D, LRRC43, TFAP2B, SYT1, ZNF678, CRTAC1, JARID2, LRMDA, BHLHE40, ARPP21, HLA-DRB1, CIRSR, KDM2B, ERP27, MGMT, RANBP17, SLC8A1, GDF5, ZBTB38, MAD1L1, AOC1, HOXB3, FOXP1, DYM, PKD1L3, SLC39A8, CELF1, MAP3K14, PGPEP1, FBXL17, TCF4
Column: GBB-23-e70003-s001.xlsx-Supplementary_Table_S13-Unnamed_8

Genes (13): SLC9A9, SCARB1, RPS6KB1, UMAD1, NBAS, GARIN1B, GSG1L, CHN2, ANKFN1, EIF2B5, ELFN1, PLCB1, SLC38A7
Column: GBB-23-e70003-s001.xlsx-Supplementary_Table_S14-Unnamed_6

Paper: PMC11459231
